Paper: PMC12849997
Gene lists read by software from the paper's tables and supplementary files (Rummagene). Names were converted to human gene symbols, whatever the organism studied; row order is not kept.

Column: ADVS-13-e06518-s001.xlsx-Sheet1-Gene_Name
Genes (50): NDUFB10, PSMG2, COA7, ATP5MG, SMARCE1, TP53, TPBG, DDX27, HSP90AB1, PPP5C, CDC37, CDK2, NAA15, EGFR, CHD4, TOMM7, IDE, NUP98, LCN2, UBAP2L, GET3, PPP2R2A, RFC3, HSP90AA1, M6PR, FASTKD4, SNRPB2, LSM4, RHOC, CHMP1B, CLUH, GRB2, EIF3K, VTA1, RPL26L1, IDI1, ARG2, DCAF7, NDUFS2, PICALM, ACOT13, AKAP8, MUC1, SHQ1, UFL1, PRKACA, EIF2AK2, AGK, PPP2R5D, CLINT1
